Paper: PMC4206576
Gene lists read by software from the paper's tables and supplementary files (Rummagene). Names were converted to human gene symbols, whatever the organism studied; row order is not kept.

Column: nihms614416.nxml--Unnamed_1
Caption: Ten SNPs were validated as significantly associated with esophagitis (**Table 2**)  Inflammation-related genetic variants associated with radiation-induced pneumonitis and esophagitisGeneOSMRTNFSF7PRKCEFGF14TAP1CD4LILRP2IL15RATANKAGERCDC2DDX58FGF5ETS2LIMS1GHRTFEB
Genes (15): AGER, CD4, CD70, ETS2, FGF14, FGF5, GHR, IL15RA, LIMS1, OSMR, PRKCE, RIGI, TANK, TAP1, TFEB
